Gene lists read by software from the paper's tables and supplementary files (Rummagene). Names were converted to human gene symbols, whatever the organism studied; row order is not kept.

Genes (5): CTLA4, EGFR, PRRT2, TERT, TP53
Column: 12672_2025_Article_4188.nxml-Table_2-Target_genes

Paper: PMC12753621
